Paper: PMC12860421
Source: Rummagene, which extracts columns of genes from supplementary tables. Genes are given as human symbols even where the study used another organism, and not in the table's order.

Column: MI-2026-2476470-s003.xlsx-Table_S10_MAGMA-Unnamed_1; MI-2026-2476470-s003.xlsx-Table_S11_Detailed_Information-Unnamed_2
Genes (122): A4GALT ACO2 ADAMTS4 APBB3 APOA2 APOBEC3C APOBEC3G APOBR ARFGAP3 ATF4 ATF6 ATP2A1 ATP5MGL ATXN2L BCL2A1 BIK CACNA1I CCDC134 CCR1 CCR2 CCR3 CCR5 CCRL2 CD19 CD244 CD40 CENPM CHADL CLN3 CSDC2 CYB5R3 CYP2D6 DNAJB7 DNAL4 ELFN2 ENTHD1 EP300 FCER1G FCGR2A FCGR2B FCGR2C FCGR3A FCGR3B FCRLA FCRLB FYCO1 GRAP2 GTPBP1 HSPA6 IL27 JOSD1 KDELR3 KLHDC9 L3MBTL2 LAT LTF MCAT MEI1 MGAT3 MPZ NAGA NCOA5 NDUFA6 NDUFS2 NFAM1 NFATC2IP NIT1 NR1I3 OLFML2B PACSIN2 PARVB PCP4L1 PDGFB PFDN2 PHETA2 PHF5A PLA2G6 PMM1 PNPLA3 PNPLA5 POLDIP3 POLR3H PRR5 QRSL1 RABEP2 RANGAP1 RBX1 RPS19BP1 RTN4IP1 SACK1F SAMM50 SCUBE1 SDHC SGF29 SH2B1 SHISA8 SLC25A17 SLC35A4 SNU13 SPNS1 SRA1 SREBF2 ST13 SULT1A1 SULT1A2 SUN2 SYNGR1 TAB1 TCF20 TEF TNFRSF13C TNRC6B TOMM40L TTLL1 TUFM UFC1 USP21 WBP2NL XCR1 XPNPEP3 XRCC6 ZC3H7B

Column: MI-2026-2476470-s003.xlsx-Table_S11_Detailed_Information-Table_S11_Functional_annotation_and_druggability_mapping_of_pleiotropic_genes; MI-2026-2476470-s003.xlsx-Table_S12_Expression_Values-Table_S12_Expression_Values_of_Pleiotropic_Genes_Across_54_Different_Tissues
Genes (121): A4GALT ACO2 ADAMTS4 APBB3 APOA2 APOBEC3C APOBEC3G APOBR ARFGAP3 ATF4 ATF6 ATP2A1 ATP5MGL ATXN2L BCL2A1 BIK CACNA1I CCDC134 CCR1 CCR2 CCR3 CCR5 CCRL2 CD19 CD244 CD40 CENPM CHADL CRYBG1 CSDC2 CYB5R3 CYP2D6 DNAJB7 DNAL4 ELFN2 ENTHD1 EP300 FCER1G FCGR2A FCGR2B FCGR3A FCGR3B FCRLA FCRLB FYCO1 GRAP2 GTPBP1 HSPA6 IL27 JOSD1 KDELR3 KLHDC9 L3MBTL2 LAT LTF MCAT MEI1 MGAT3 MPZ NAGA NCOA5 NDUFA6 NDUFS2 NFAM1 NFATC2IP NIT1 NR1I3 OLFML2B PACSIN2 PARVB PCP4L1 PDGFB PFDN2 PHETA2 PHF5A PLA2G6 PMM1 PNPLA3 PNPLA5 POLDIP3 POLR3H PRR5 QRSL1 RABEP2 RANGAP1 RBX1 RPS19BP1 RTN4IP1 SACK1F SAMM50 SCUBE1 SDHC SGF29 SH2B1 SHISA8 SLC25A17 SLC35A4 SNU13 SPNS1 SRA1 SREBF2 ST13 SULT1A1 SULT1A2 SUN2 SYNGR1 TAB1 TCF20 TEF TNFRSF13C TNRC6B TOMM40L TTLL1 TUFM UFC1 USP21 WBP2NL XCR1 XPNPEP3 XRCC6 ZC3H7B

Column: MI-2026-2476470-s003.xlsx-Table_S11_Detailed_Information-Unnamed_3; MI-2026-2476470-s003.xlsx-Table_S12_Expression_Values-Unnamed_1
Genes (121): A4GALT ACO2 ADAMTS4 APBB3 APOA2 APOBEC3C APOBEC3G APOBR ARFGAP3 ATF4 ATF6 ATP2A1 ATP5MGL ATXN2L BCL2A1 BIK CACNA1I CCDC134 CCR1 CCR2 CCR3 CCR5 CCRL2 CD19 CD244 CD40 CENPM CHADL CSDC2 CYB5R3 CYP2D6 DNAJB7 DNAL4 ELFN2 ENTHD1 EP300 FCER1G FCGR2A FCGR2B FCGR2C FCGR3A FCGR3B FCRLA FCRLB FYCO1 GRAP2 GTPBP1 HSPA6 IL27 JOSD1 KDELR3 KLHDC9 L3MBTL2 LAT LTF MCAT MEI1 MGAT3 MPZ NAGA NCOA5 NDUFA6 NDUFS2 NFAM1 NFATC2IP NIT1 NR1I3 OLFML2B PACSIN2 PARVB PCP4L1 PDGFB PFDN2 PHETA2 PHF5A PLA2G6 PMM1 PNPLA3 PNPLA5 POLDIP3 POLR3H PRR5 QRSL1 RABEP2 RANGAP1 RBX1 RPS19BP1 RTN4IP1 SACK1F SAMM50 SCUBE1 SDHC SGF29 SH2B1 SHISA8 SLC25A17 SLC35A4 SNU13 SPNS1 SRA1 SREBF2 ST13 SULT1A1 SULT1A2 SUN2 SYNGR1 TAB1 TCF20 TEF TNFRSF13C TNRC6B TOMM40L TTLL1 TUFM UFC1 USP21 WBP2NL XCR1 XPNPEP3 XRCC6 ZC3H7B
